Gene lists read by software from the paper's tables and supplementary files (Rummagene). Names were converted to human gene symbols, whatever the organism studied; row order is not kept.

Genes (40): CRABP2, NMU, TMPRSS4, MMP9, MELK, SPINK1, CRLF1, LGSN, COL1A1, PCP4, MMP11, CDH3, TPX2, EEF1A2, HMGB3, CENPF, CP, ITPKA, TOP2A, CXCL13, MMP1, TK1, CST1, COMP, PHLDA2, CCNB1, BIRC5, CDC20, S100P, GREM1, MMP12, SFN, CXCL14, COL10A1, GCNT3, PITX1, HJURP, CEACAM5, UBE2C, SPP1
Column: BMRI2020-8931419.nxml--Upregulated_genes
Caption: GeneCA4TMEM100FABP4AGERFAM107AFCN3HBA2SCGB1A1CLDN18SOSTDC1SLC6A4SFTPCADH1BHBBCYP4B1WIF1CAV1TCF21FHL1TNNC1PGCLYVE1MFAP4FMO2CPB2SDPRFOSBMT1MTGFBR3VIPR1PLA2G1BHIGD1BRAMP3CDH5TSPAN7GDF10CALCRLBCHEFOXF1RAMP2

Genes (40): AGER, PLA2G1B, SLC6A4, LYVE1, GDF10, HBA2, TGFBR3, VIPR1, CLDN18, TNNC1, FAM107A, PGC, ADH1B, CDH5, CALCRL, CAV1, FOSB, HBB, RAMP2, TSPAN7, SOSTDC1, FMO2, CPB2, MFAP4, HIGD1B, TMEM100, RAMP3, SFTPC, FHL1, BCHE, FABP4, CA4, WIF1, FCN3, SCGB1A1, CAVIN2, MT1M, TCF21, CYP4B1, FOXF1
Column: BMRI2020-8931419.nxml--Downregulated_genes

Paper: PMC7547331
